Paper: PMC10806268 (part 67 of 167)
Source: Rummagene, which extracts columns of genes from supplementary tables. Genes are given as human symbols even where the study used another organism, and not in the table's order.

Column: mmc5.xlsx-h_all_v2022_1_Hs_symbols-Unnamed_183
Genes (1051): A2M, AAAS, ABCA2, ABCD4, ABHD3, ABL1, ABL2, ABLIM3, ACADM, ACE, ACE2, ACKR3, ACOD1, ACP1, ACP4, ACSBG1, ACSL1, ACSM4, ACTR8, ACVR1, ACVR1C, ADAM17, ADAM21, ADAMTS3, ADCYAP1, ADGRG1, ADH6, ADIPOQ, ADORA1, ADRA1A, ADRB3, AFG3L2, AGO4, AHI1, AIF1, AIM2, AKAP5, AKAP6, AKT1, ALDH1B1, ALDH5A1, ALKAL2, ALOX5, AMOT, AMY1C, ANAPC1, ANAPC16, ANKRD26, ANKRD27, ANTKMT, ANTXR1, ANXA5, AP3B1, AP3B2, AP3M1, APBA1, APLN, APOA5, APOE, ARC, AREG, ARF1, ARG1, ARHGAP15, ARHGAP35, ARHGDIB, ARHGEF16, ARHGEF26, ARID4A, ARL2, ARL3, ARL4A, ARL4D, ARL8B, ASAP1, ASIC5, ATF2, ATF4, ATF7IP, ATG12, ATG4D, ATM, ATP2A1, ATP4A, ATP5F1A, ATP5MGL, ATP6V0C, ATP6V1A, ATP6V1G3, ATP7B, ATXN3L, ATXN7, AWAT1, AZIN1, B3GALT4, BAK1, BAMBI, BARX2, BCCIP, BCL2, BCL2L1, BCL3, BCR, BGN, BMP4, BMP7, BMPER, BMPR1A, BNIP3L, BOLL, BPI, BRAF, BRCA1, BRD7, BSPRY, BSX, BUB1B-PAK6, C1GALT1C1L, C2CD2L, C5, C9orf72, C9orf78, CACNA1C, CACNB2, CACNB4, CACTIN, CADM2, CALCR, CALM1, CAMK2A, CAMKK1, CAPRIN2, CARD11, CASC3, CASQ1, CBX3, CBY1, CC2D1A, CCDC39, CCL15, CCL19, CCL25, CCL5, CCL8, CCN2, CCNA2, CCNJL, CCR2, CCR5, CCT6A, CCT8L2, CD1A, CD1B, CD22, CD36, CD3E, CD40, CD58, CD69, CD74, CD86, CD99, CDC27, CDC42SE2, CDC5L, CEACAM1, CEP68, CFAP184, CHFR, CHMP2A, CHMP4A, CHMP6, CHST11, CHST6, CISD2, CKM, CLDN23, CLEC12B, CLEC4D, CLEC4E, CLMN, CLN3, CLN5, CLPTM1, CLRN1, CLSTN3, CLTCL1, CLXN, CNKSR1, CNOT1, CNOT12, CNOT8, CNTF, COL16A1, COL9A1, COX5B, COX6B1, CPA1, CRABP2, CREB1, CREBBP, CRH, CRK, CRMP1, CRTC3, CRYAB, CSE1L, CSF1, CST11, CTCF, CTCFL, CTNND2, CTNS, CTSS, CUL4B, CXADR, CXCL10, CXCL12, CYBA, CYLD, CYP27B1, CYP4F22, CYP4Z1, CYP51A1, CYP7A1, CYP7B1, CYTL1, DACT3, DAZ1, DCLRE1B, DCP1B, DDIT3, DDIT4, DDR1, DDR2, DDRGK1, DDX56, DDX60, DECR2, DEFA4, DFFB, DGKG, DHX9, DIAPH1, DISC1, DLL4, DMRT3, DNAAF10, DNAAF3, DNAJA1, DNAJC1, DNER, DNM3, DOCK3, DOCK8, DRC2, DROSHA, DSCAM, DUSP19, DUSP3, DUSP9, DVL1, DVL3, DYNC1H1, DYNC1LI1, ECHDC3, ECT2, EDN1, EDN3, EDNRB, EEF1A1, EEF1A2, EFNB2, EGF, EGR1, EGR3, EIF4G2, ELANE, ELP1, EML2, ENG, ENKUR, ENO2, ENOSF1, EP300, EPHA4, EPHA8, EPHB1, EPHB3, EPN2, EPO, EPX, ESRP2, ETV2, EVI5, EXOC1, EZH2, F2, F2R, F2RL1, F2RL2, F8, F8A1, F8A3, FAAP20, FABP3, FAM171A1, FANCB, FANCM, FARP2, FASLG, FAT2, FBXL12, FBXL7, FBXO7, FBXW7, FCHSD1, FES, FFAR4, FGF1, FGF18, FGF5, FGF9, FGFR1, FGL1, FGR, FHL1, FHL2, FHOD1, FIG4, FIGLA, FKBP8, FLCN, FLNA, FLOT1, FLOT2, FLRT1, FLVCR1, FMR1, FN1, FOXC1, FOXM1, FOXP1, FPR2, FPR3, FREM2, FRMD5, FSCN1, FXYD1, FXYD5, G3BP1, GAB1, GAB2, GABRA5, GADD45GIP1, GALNT3, GALNT4, GALNTL5, GALR1, GAMT, GATA2, GATA6, GCLM, GFPT2, GH1, GHRL, GHSR, GLIPR2, GLP1R, GNAS, GNAZ, GNB1, GNG3, GORASP1, GPC4, GPER1, GPI, GPLD1, GPR52, GRB2, GRHL2, GRHPR, GRIA1, GRIK3, GRIN1, GRIN2C, GRK4, GRK7, GRXCR1, GSG1L, GSK3B, GSPT1, GSTM2, GSTO1, GSTP1, GSTT2, H1-5, H2BC3, H2BC9, H3C12, H3C15, H4C1, H4C3, H4C8, H4C9, HADH, HAND1, HAUS7, HCFC2, HCK, HCRT, HDHD5, HEATR3, HECW2, HELT, HEXB, HGF, HLA-DMA, HLA-DQA2, HLA-F, HLX, HMX2, HNMT, HOPX, HOXB1, HOXD10, HOXD12, HOXD4, HPS4, HRG, HS3ST2, HSF1, HSF5, HSP90AA1, HSP90B1, HSPA14, HSPA2, HSPA5, HSPD1, HTR3A, HTR3E, HTT, ICA1, ICAM1, ID1, ID3, ID4, IDH2, IFNGR2, IFT88, IGBP1, IGFBPL1, IHH, IK, IL10, IL11, IL16, IL1B, IL2, IL23R, IL2RA, IL4R, IL9, IMMP2L, INPP5F, INPP5J, INS, INTS5, IP6K3, IRS1, ISG20, ISL1, ISL2, ITGB1BP1, ITGB3, ITPKA, ITPR2, JAK2, JPH3, KAT2A, KAT6A, KAT7, KCNA6, KCNH5, KCNH8, KCNIP2, KCNIP4, KCNJ11, KCNJ5, KCNJ9, KCNK4, KCNN2, KCNN4, KCNQ1, KDM1B, KIAA0319, KIF16B, KIF1B, KIF20A, KIF23, KLF14, KLHL10, KLHL42, KLKB1, KMT2A, KNTC1, KPNA5, KRR1, KRT1, KRTAP1-1, KRTAP12-4, L3MBTL1, LAMA1, LAMB1, LAMTOR2, LATS1, LBH, LBR, LCAT, LCT, LDLR, LDLRAD4, LFNG, LGALS3, LHCGR, LHX9, LIG4, LIN28B, LIN52, LIPC, LIPT1, LLGL1, LMTK2, LNPEP, LOC102724971, LONP2, LPIN1, LRP6, LRRC8A, LRRK2, LSM1, LSM4, LSR, LTA, LTBP3, LYAR, LYN, MAFF, MAGEA2B, MAJIN, MAML1, MAP1A, MAP2K1, MAP2K7, MAPK15, MARCHF6, MAU2, MAX, MBOAT7, MCOLN2, MEIOC, MELTF, MGAT4D, MIDEAS, MIDN, MINAR1, MIOS, MKNK2, MMP1, MMP10, MMP3, MMP9, MORC2, MOV10, MPC1, MPL, MR1, MRAP, MRAS, MRPS15, MSMP, MSTN, MT-CO2, MT2A, MT3, MTRR, MTTP, MVD, MYC, MYD88, MYL6, MYLK3, MYO1C, MYOD1, MZT1, NAV3, NAXD, NBN, NCF1, NCF2, NCK1, NCKAP1L, NCOA1, NCOA7, NCOR2, NCSTN, NDEL1, NDRG4, NDUFAB1, NDUFB1, NDUFC2, NDUFS3, NEUROD1, NEUROD6, NF1, NF2, NKX2-1, NLRP5, NLRP8, NOD2, NOP2, NOP53, NOS3, NOTCH1, NPEPPS, NPHS1, NPSR1, NPY, NPY4R, NRAS, NRF1, NSD2, NSDHL, NUDT12, NUDT13, NUS1, OCIAD1, ODF2, OGG1, OLFM3, OPRPN, OR10A4, OR10G2, OR12D3, OR1L3, OR1L8, OR3A3, OR4F3, OR6N1, OR8H1, OSBP, OSCP1, OTOA, OTOGL, OTUD3, P2RX2, P2RX3, P2RY1, P2RY11, P2RY4, P2RY6, PABPC1, PAIP2, PAK1, PAK3, PANK2, PAX6, PBRM1, PCBP2, PCDH15, PCDH17, PCDHA7, PCOLCE2, PDAP1, PDE3B, PDGFA, PDRG1, PFKM, PFN2, PFN4, PGAM5, PGBD5, PGLYRP1, PHC2, PHPT1, PIDD1, PIK3CD, PIK3CG, PIK3R1, PIM1, PINX1, PKD2, PKD2L1, PKP4, PLA2G1B, PLA2G2D, PLA2G3, PLA2G5, PLA2R1, PLCB3, PLCD4, PLD2, PLD3, PLEKHA4, PLEKHG7, PLEKHJ1, PLK1, PLK4, PLXNB2, PNN, PNOC, PNP, PNPLA3, PODXL, POLD2, POLE3, POU3F1, PPARA, PPARD, PPFIA3, PPIA, PPID, PPM1A, PPP1CC, PPP1R3D, PPP2R1A, PPP2R1B, PPT1, PRAM1, PRC1, PRDX1, PRICKLE1, PRKACB, PRKAR2A, PRKCD, PRL, PRNP, PROK2, PRP4K, PRPF40A, PRRT1, PRSS2, PSEN1, PSMA2, PSMA8, PSMB8, PSMC3, PSMC6, PSMD11, PSMD12, PSMD14, PSME4, PTGS2, PTH1R, PTK2B, PTPN11, PTPN7, PTPRE, PTPRO, PTPRS, PXN, RAB11B, RAB11FIP2, RAB14, RAB17, RAB21, RAB24, RAB29, RABGEF1, RAC1, RAD17, RALB, RALGAPB, RANGAP1, RAPGEF2, RAPGEF6, RARA, RASGEF1B, RASGRF2, RASIP1, RASSF9, RB1, RBBP4, RBCK1, RBM5, RC3H2, RCAN1, REG3G, RELN, RETN, RGS7, RHBDD3, RIF1, RIPK2, RIPOR1, RNASE3, RNASEL, RNF112, RNF19B, RPE65, RPL26, RPS15, RPS27L, RPS4X, RPS6KA1, RRAGC, RRAS, RRBP1, RSPH1, RUFY3, RUNX1, RUVBL1, RXFP3, RYBP, RYR1, RYR2, S100A1, SAMHD1, SANBR, SASH1, SCAP, SCARB1, SCG2, SCIN, SCN3B, SDAD1, SDF4, SDHA, SEC13, SEMA4C, SEMA5A, SEPSECS, SEPTIN5, SEPTIN6, SERINC5, SERPINA10, SESN2, SET, SETSIP, SFRP1, SFRP2, SFRP5, SH2B1, SH3BP4, SH3D19, SH3GL2, SHH, SHISA9, SHOX2, SIAH2, SIRPA, SIRT2, SIX1, SKA1, SKAP2, SKIC8, SKP2, SLC15A1, SLC16A2, SLC16A9, SLC17A6, SLC18A2, SLC1A2, SLC22A14, SLC22A6, SLC25A32, SLC25A4, SLC26A11, SLC26A2, SLC26A3, SLC30A8, SLC35B3, SLC36A1, SLC36A2, SLC38A1, SLC38A2, SLC4A7, SLC5A1, SLC6A12, SLC6A6, SLC7A1, SLC7A3, SLC8A1, SLC8B1, SLIT3, SLPI, SMAD6, SMAD7, SMARCB1, SMC1A, SMCR8, SNAPIN, SND1, SNRPE, SOAT1, SOCS1, SOCS5, SOX13, SOX2, SPAST, SPDYE1, SPDYE5, SPINK6, SPOUT1, SPRED3, SPRR2B, SRCIN1, SRGAP2, SRPRB, SS18L2, SSH3, ST6GALNAC5, STAT6, STIM2, STK10, STK11, STK32C, STON2, STX12, STX2, STXBP4, SUCLG2, SULF1, SULT1A2, SUPT6H, SVBP, SYT1, SYT9, TAAR9, TACC1, TACR3, TAF13, TAP1, TAS2R31, TAS2R8, TBC1D10C, TBC1D24, TBL1X, TBX15, TCF7L2, TCP1, TECTA, TEK, TENM4, TENT5B, TENT5C, TERB1, TERF1, TGFB3, THBS1, TJP3, TLN1, TM7SF3, TMEM120A, TMEM163, TMEM39A, TMEM59L, TMEM86B, TMOD4, TNF, TNFRSF1A, TNFRSF1B, TNFRSF21, TNFSF11, TNFSF14, TNN, TNNT3, TNR, TNRC6C, TOGARAM2, TOMM70, TOR1AIP1, TOR2A, TP53, TP53BP1, TP53INP1, TRAF6, TRIB2, TRIM17, TRIM39, TRIM40, TRIM51G, TRIML1, TRPC1, TRPC4, TRPM2, TRPM7, TRPV4, TRRAP, TSKU, TSPYL5, TTC12, TTC4, TTYH1, TUBB2B, TUBB4B, TUFM, TXN2, U2SURP, UBA52, UBASH3B, UBE2E1, UBE2Q1, UBQLN2, UBQLN3, UFM1, ULK1, ULK2, USP17L30, USP54, USP7, UVRAG, VAMP7, VCAM1, VCP, VEGFA, VILL, VPS33B, VPS35, VPS37A, VSIR, VSTM4, VWA5B1, WASHC5, WBP4, WDR19, WDR4, WDR48, WDR90, WDTC1, WEE1, WNK1, WNT2, XBP1, XCL2, XYLT2, YBX1, YTHDF2, YY1, ZC3H8, ZC3HAV1, ZDHHC15, ZDHHC2, ZFAND6, ZFP64, ZFP92, ZFYVE28, ZNF497, ZNF540, ZNF582, ZW10

Column: mmc5.xlsx-h_all_v2022_1_Hs_symbols-Unnamed_184
Genes (1043): A1BG, AACS, ABHD8, ABI3, ABL2, ACACA, ACACB, ACAD11, ACBD5, ACE, ACE2, ACIN1, ACMSD, ACSL3, ACSM4, ACTB, ACVR1C, ADAM17, ADAM22, ADAMTS2, ADAMTS20, ADCY10, ADD3, ADGRB1, ADGRV1, ADH5, ADISSP, ADNP, ADORA2A, ADORA2B, AGAP2, AGMAT, AGO2, AGO4, AGT, AGTPBP1, AGTR2, AHR, AIM2, AKAP5, AKAP6, AKT2, AKT3, ALAS2, ALKBH5, ALMS1, ALOX15B, ALOX5, AMBRA1, AMER1, ANAPC5, ANG, ANKRD1, ANXA6, AP3B1, AP3B2, APBA2, APEX1, APOA1, APOA4, APOBEC3A, APPL2, AQP1, ARF1, ARF5, ARHGAP4, ARHGEF15, ARHGEF2, ARHGEF7, ARID3C, ASAH1, ATF2, ATF5, ATM, ATP1B2, ATP2B4, ATP5MC2, ATP5MC3, ATP6V0C, ATP6V1H, ATR, ATXN3, AURKAIP1, AUTS2, AWAT2, AXIN2, B3GALNT1, B3GALT6, B4GALT4, BAD, BAG4, BAIAP3, BAK1, BAX, BBS12, BBS4, BCAR3, BCL11A, BCL6, BDKRB2, BECN1, BET1L, BFSP1, BICD1, BID, BIRC5, BIRC6, BLK, BMP1, BMP10, BMP2, BMP4, BMP5, BMP6, BMP8A, BMPR2, BOK, BRCA2, BST1, BTBD3, BTRC, BUB3, C1QTNF12, C2CD2L, C6, CABYR, CACNA1A, CACNA1D, CACNB2, CACNB3, CACNB4, CACYBP, CALB1, CALM2, CAMK1, CAMK2B, CAMLG, CARD9, CASK, CASP1, CASP3, CASQ2, CASR, CATIP, CATSPER3, CAV1, CAV3, CBLN2, CCDC22, CCDC40, CCL16, CCL19, CCL2, CCND1, CCR6, CD1B, CD1C, CD274, CD36, CD4, CD46, CD55, CD9, CDA, CDC14B, CDC42, CDC6, CDH1, CDK16, CDKL3, CDKL5, CEACAM1, CECR2, CEP43, CEP78, CERK, CFAP20, CFAP206, CFAP69, CH25H, CHAMP1, CHCHD10, CHD5, CHD7, CHMP1A, CHMP2B, CHMP5, CHPF2, CHRAC1, CHST9, CIAO2B, CILK1, CKAP2, CLDN1, CLDN19, CLEC4D, CLEC6A, CLN5, CLTCL1, CMA1, CMTM8, CNKSR2, CNOT7, CNOT9, CNTN1, CNTN6, COBL, COL11A2, COL28A1, COMMD1, COMP, COX6C, CPA2, CPEB3, CR1, CRAT, CREBL2, CRIPTO, CRPPA, CSF1R, CSKMT, CSNK1A1, CSRP3, CTNNA2, CTNNBIP1, CTR9, CUL9, CX3CR1, CXCL11, CXCL6, CXCL9, CYB5A, CYBA, CYBB, CYFIP1, CYP2B6, CYP2D6, CYP8B1, DAB2IP, DAD1, DAGLB, DAPK2, DAXX, DAZL, DBI, DCAF12, DDA1, DDR1, DDX3X, DDX47, DEFA5, DENND1A, DENND5A, DGKQ, DGLUCY, DHFR, DIS3, DKK4, DMC1, DNAH17, DNAJC15, DNLZ, DPEP2, DRD1, DRD2, DTX4, DUOXA2, DVL2, DYNC1I1, DYRK1A, DZIP1L, E2F1, E2F7, EDNRA, EEF1B2, EFNA1, EFNB3, EFTUD2, EGR4, EIF2AK3, EIF4A2, ELANE, ELF3, ENDOV, ENO1, ENTHD1, EP300, EP400, EPGN, EPHA2, EPHA3, EPHA8, EPHB1, EPHB2, EPO, EPRS1, ERBB2, ERBIN, ESPL1, ESRP2, EVA1C, EVC, EVPL, EXD2, EXOC1, F2, F2R, F2RL1, F2RL2, F3, FABP5, FADD, FAIM, FAM3D, FANCC, FANCF, FASN, FASTKD5, FBLN1, FBXW8, FCGR2B, FCHSD1, FEZF2, FFAR1, FFAR3, FGF10, FGF16, FGF2, FGF22, FGF6, FGF9, FGFR3, FGFR4, FGR, FH, FHIT, FKBP1A, FMN1, FMN2, FMO1, FOXF2, FOXJ2, FOXN1, FSHB, FUT1, FXYD1, FYN, FZD7, G6PC2, GABARAP, GABBR1, GABRA1, GABRA6, GADD45A, GADD45B, GAL, GAPDH, GATA3, GBA1, GBX2, GDF10, GH2, GHRHR, GIGYF2, GIT1, GLCE, GLE1, GLI2, GLP1R, GNA11, GNAT1, GNAZ, GNB2, GNB3, GNG4, GNGT2, GOLGA8B, GOLPH3L, GP1BA, GPHA2, GPR149, GPR22, GPR55, GPRASP3, GPSM3, GRB7, GREM1, GRIK4, GRIN2A, GRIN2D, GRM7, GRN, GSG1L, GSK3A, GSN, GTF2A1, GTF3A, GTPBP4, H2BC10, H3C12, H4C1, H4C11, H4C2, H4C5, HACD2, HBEGF, HCLS1, HCN1, HECTD1, HECW1, HGF, HIP1R, HIPK2, HLA-C, HLA-DMB, HLA-DQB1, HLA-DRA, HMGB1, HMX3, HNRNPA1, HNRNPU, HOMER1, HOXB2, HOXD11, HOXD8, HP1BP3, HSD17B10, HSD3B7, HSPA1A, HSPA8, HSPD1, HTR3D, HTR5A, HTRA2, HTT, HUS1, ICAM1, IDH3A, IFNA21, IFNG, IFNW1, IFRD1, IFT70A, IL10RA, IL11, IL13, IL17A, IL18RAP, IL1A, IL20RB, IL2RG, IL33R, IL4, IL5, IL7R, INHA, INHBA, INIP, INO80E, IRAG2, ITGA3, ITGAV, ITGAX, ITGB1, ITGB1BP1, ITGB4, ITGB6, ITPR3, JADE1, JAK3, JARID2, JUP, KARS1, KAT2B, KCNA7, KCNAB2, KCNE2, KCNH1, KCNH6, KCNIP2, KCNJ12, KCNJ3, KCNJ6, KCNQ1, KCNQ2, KCNV1, KDM5D, KDM7A, KIF19, KIF1A, KIF20B, KIF27, KIF5B, KIR2DS1, KIT, KLF4, KLHL8, KMO, KMT2D, KMT5C, KPNA7, KRT1, KRT20, KRT6A, KRTAP10-3, KRTAP9-9, KSR2, LAMA1, LAMA3, LAMA5, LAMC1, LAMTOR1, LARP1, LATS1, LAYN, LCAT, LCK, LCP1, LDLR, LDOC1, LEP, LGALS3BP, LGALS9, LGR6, LHX5, LIMK1, LIN7B, LIPE, LITAF, LMAN2L, LMCD1, LMNA, LMOD1, LOXL3, LPAR1, LPAR6, LPP, LRIG1, LRP5, LRRC52, LRRC8A, LRRC8E, LRRK2, LSM11, LSM2, LSM3, LSR, LTF, LY86, LYN, MAEL, MAOB, MAP1B, MAP2K2, MAP3K1, MAPK14, MAPKAPK3, MAPKAPK5, MAST4, MBOAT4, MCL1, MCMBP, MDGA2, MDM2, MEGF8, METTL25B, METTL4, MIA3, MIEF1, MIF, MIGA1, MILR1, MKRN2, MLLT1, MMP11, MORC1, MOXD1, MPC2, MRAP, MRPL3, MRPS11, MSC, MST1, MT-CO2, MT3, MTA2, MTDH, MTF2, MTPN, MUCL1, MVK, MYH10, MYL6B, MYLK, MYO1E, MYO3A, MYO3B, MZB1, NAGA, NAGK, NAIP, NAV2, NBL1, NCBP1, NCCRP1, NCF1, NCK1, NCSTN, NDEL1, NDUFB2, NDUFC2, NDUFS1, NECTIN3, NEK1, NEK7, NEUROG1, NF1, NF2, NFE2L2, NGF, NHERF2, NHP2, NIBAN1, NIBAN2, NKAP, NKIRAS1, NKX1-1, NKX2-5, NKX6-3, NLGN1, NLRP5, NMS, NMT2, NOCT, NOD2, NOL8, NOP53, NOTCH2, NOTO, NPTN, NPY, NR1H4, NR4A2, NR4A3, NRAS, NRG1, NSDHL, NSMF, NSUN2, NTF3, NTN1, NTNG2, NTRK2, NUBP1, NUP107, NUP133, NVL, OBSL1, OLIG3, OPA1, OR10H2, OR1L1, OR1N2, OR2AT4, OR4E2, OR5M9, OR5T1, OR6C6, ORAI1, ORM1, OSR1, OTOL1, OTUD7A, OXTR, P2RY6, P3H2, P4HB, PABPN1, PACRG, PACS1, PACSIN1, PAFAH1B1, PAK3, PALLD, PALS1, PARD3, PARD6B, PARP1, PARS2, PATL2, PBRM1, PCBP2, PCDHA6, PCM1, PDCL3, PDE1B, PDE4B, PDE7B, PDK4, PEX2, PFKFB1, PFKP, PFN1, PHF10, PHGDH, PHLDB1, PHLDB2, PIAS3, PICALM, PIK3CG, PIK3R1, PIK3R2, PIN1, PIWIL2, PKD1, PKD2, PLA2G2E, PLA2G6, PLAGL1, PLAT, PLAU, PLCB1, PLCB2, PLCG2, PLD6, PLEC, PLEK, PLK1, PLK3, PLRG1, PLSCR1, PML, PMPCA, PNPLA8, POF1B, POLE4, POLR2H, POLR3D, POLR3H, POU3F2, PPARA, PPARD, PPARG, PPFIA1, PPIB, PPP1CA, PPP1CC, PPP1R3E, PPP1R9B, PPP2R3C, PPP2R5D, PPP3CB, PRICKLE1, PRKAA1, PRKACB, PRKAR2A, PRKCD, PRKCE, PRKN, PRKRIP1, PROKR2, PRSS3, PSAP, PSMA2, PSMA3, PSMA5, PSMB10, PSMB11, PSMB2, PSMD12, PSMD13, PTGES, PTK2B, PTPN1, PTPN6, PTPN9, PTPRF, PTS, R3HDML, RAB36, RAB38, RAB39B, RAB3C, RAB8A, RAB8B, RABGEF1, RAC3, RAG2, RALGAPA2, RANGAP1, RAPSN, RARB, RASGRF2, RASIP1, RBBP4, RBBP6, RBM46, RBM4B, RCAN3, RD3, RECQL4, REL, REN, RGCC, RGS1, RGS10, RGS2, RICTOR, RIF1, RIMS1, RIPK1, RNASE4, RND1, RNF133, RNF43, RNF5, RNF8, RNFT2, ROBO3, ROCK2, RPH3A, RPL22L1, RPL23A, RPL24, RPL27, RPP40, RPRD2, RPS6, RPS6KA3, RPS6KB1, RRAS, RRBP1, RRM2B, RRP9, RTP1, RUFY3, RUNX3, RXFP2, S100A14, SAMD1, SARS1, SART1, SASH3, SAXO6, SCAP, SCAPER, SCARB2, SCIN, SCN1A, SCN4A, SDHB, SEC16B, SEC61B, SELE, SEMA3E, SEPTIN4, SEPTIN8, SERPINB1, SERPINB12, SERPINF1, SFRP1, SFRP2, SGCZ, SGF29, SGK1, SGSM3, SH2D1A, SH3TC2, SHANK1, SHOX2, SHPK, SIRPA, SKA1, SKA2, SKA3, SLC12A5, SLC13A3, SLC15A2, SLC15A4, SLC18A2, SLC1A2, SLC1A3, SLC22A13, SLC22A8, SLC24A3, SLC25A31, SLC25A38, SLC25A41, SLC27A1, SLC35H1, SLC38A1, SLC39A1, SLC39A12, SLC3A2, SLC4A8, SLC5A2, SLC6A13, SLC7A11, SLC8A3, SLC9B2, SMAD3, SMARCA2, SMARCA5, SMC2, SMG1, SNAI2, SNAP47, SNCA, SNRK, SNRNP200, SNRPF, SNX6, SOCS2, SOCS5, SOD2, SOX15, SPAG17, SPDYE8, SPECC1L, SPOCK2, SPRR1B, SPRR2D, SPTA1, SRI, ST3GAL2, STAB1, STARD4, STING1, STK33, STN1, STX4, SUCLG1, SUMO1, SUN5, SVIP, SYNE1, SYT1, SYT10, SYT17, SYT3, SYT4, TACR2, TADA2A, TAS2R10, TAS2R45, TBC1D22A, TBC1D25, TBC1D3, TBP, TCF3, TCP11, TEK, TELO2, TERF2, TFIP11, TGFA, TGFB1, TGFBI, TGFBR2, THY1, TIAM2, TICAM1, TLR2, TLR3, TLR4, TLR8, TMCO1, TMEM64, TMIGD3, TMOD3, TMSB15B, TMX3, TNFAIP3, TNFRSF1A, TNFRSF1B, TNFRSF8, TNPO1, TPM1, TPR, TRABD2B, TRAF2, TRAT1, TRIM44, TRIM6, TRIM62, TRIM67, TRIM72, TRIP12, TRPC1, TRPC5, TRPM5, TSC22D1, TSHR, TSHZ3, TSPY1, TTC21A, TTL, TUBA1B, TUBB1, TUBB3, TUBGCP4, TYRO3, UBB, UBE2E2, UBE3A, UBXN2B, UGGT1, UGT2B11, UHRF1, ULK2, UPB1, USB1, USP17L26, USP33, USP8, UVRAG, VAX2, VDAC2, VIL1, VMA21, VPS35, VPS37C, VPS4A, VWA5B2, WASHC5, WDR24, WDTC1, WNT1, WNT3, XCL1, YOD1, YTHDC1, ZBTB16, ZCCHC13, ZCCHC17, ZDHHC6, ZEB1, ZFP3, ZNF296, ZNF358, ZNF582, ZNF599, ZYX

Column: mmc5.xlsx-h_all_v2022_1_Hs_symbols-Unnamed_185
Genes (1037): ABCD3, ABCG1, ABHD12, ABHD17B, ABHD5, ABL1, ABR, ABRA, ABRAXAS2, ABT1, ACKR1, ACKR3, ACLY, ACP1, ACSL4, ACSS2, ACTG1, ACTR3, ADAM23, ADAM8, ADAMTS1, ADCY3, ADGRG6, ADNP2, ADORA1, ADPRH, ADRA1A, ADRA2B, ADRB2, AEBP1, AGO1, AGO2, AGTR1, AIDA, AKAP6, AKIRIN2, AKR1B1, AKT1, ALDH1A3, ALKBH5, ALOX15B, ALPL, AMBP, AMER1, AMIGO1, AMOT, AMY2A, ANAPC7, ANGPTL3, ANLN, ANO6, ANO8, ANXA1, ANXA6, AOAH, AP2M1, APBB1, APC, APLNR, APLP1, APOA2, APOBEC3F, APOC2, APOOL, APP, ARF1, ARF4, ARF6, ARFIP1, ARHGAP23, ARHGAP5, ARID1A, ARID1B, ARL8B, ARRB1, ARSG, ARX, ASB17, ASF1A, ASTL, ATAT1, ATF6B, ATG16L1, ATG5, ATL1, ATM, ATOX1, ATP13A1, ATP5F1B, ATP5MC3, ATP5PF, ATP6V0C, ATP7A, ATP8B1, AURKB, AUTS2, AVPR1B, B3GALT2, B4GALNT1, B4GALT3, BAG3, BARD1, BAX, BCAP31, BCAS3, BCL11B, BCL2, BCL2L1, BECN1, BFAR, BGLAP, BID, BIN1, BIRC2, BLK, BLVRA, BMP4, BMP5, BMP7, BMPR1B, BNIP3, BRCA1, BTK, BUB1, C1GALT1, C1QBP, C5AR1, CABCOCO1, CACNA1B, CACNA1F, CACNB4, CACNG5, CACNG8, CAD, CADPS, CALHM6, CALM3, CALR, CAMK1, CAMSAP2, CAP1, CAPG, CAPN8, CARD8, CASC3, CASK, CASP7, CASP8, CAT, CAV1, CAV3, CBARP, CBFB, CBY1, CCAR2, CCL17, CCL19, CCL3, CCN2, CCR7, CD163, CD1C, CD1D, CD2AP, CD33, CD34, CD36, CD38, CD4, CD40, CD74, CDA, CDC20B, CDC45, CDC6, CDH1, CDK5R1, CDK5RAP2, CFAP100, CFAP53, CFD, CFLAR, CHAC2, CHMP3, CHODL, CKMT1B, CLCA4, CLDN6, CLDN7, CLEC7A, CLIC4, CLRN1, CLTA, CLU, CNTN4, COA3, COL12A1, COL1A2, COMP, COPB2, COPS2, COQ10B, CORO1A, COX6C, COX7A1, COX8C, CPAP, CPB2, CRABP1, CRACR2A, CREBBP, CRHR2, CRNN, CRX, CRYM, CSF2, CSNK1G1, CSPG4, CTNNB1, CTSG, CXCL1, CXCL10, CXCL11, CXCL9, CXCR4, CYBA, CYBB, CYFIP2, CYP11A1, CYP24A1, CYP2F1, DAG1, DAND5, DAPK1, DBX1, DCAF13, DCLK2, DDX11, DDX27, DDX3X, DDX41, DDX42, DERL3, DGKQ, DGLUCY, DHH, DIO1, DISC1, DLK2, DLL1, DMD, DMTN, DNAH1, DNAH11, DNAJB11, DNAJC24, DNM1, DOC2B, DOCK10, DOP1B, DRD2, DRD4, DSN1, DSPP, DTYMK, DUOX2, DUSP4, DYNC1I1, DYNC1LI1, DYNLL2, E2F3, ECHDC1, EDN1, EEF1D, EFNA1, EFNA2, EFNA5, EFNB2, EGR1, EHD3, EIF4E, ELOVL4, ELOVL6, EMP2, ENO1, ENPP2, EPHA1, EPHB2, EPO, EPYC, ERBB3, ERCC6L, ERGIC3, ERRFI1, ETV2, ETV6, EXOC2, EZR, F10, F2R, F2RL1, FAM162A, FAM20A, FANCD2, FANCG, FASTKD2, FBLN1, FBN1, FBXW7, FBXW8, FCHSD1, FERMT1, FFAR2, FFAR3, FGF6, FGF7, FGFR2, FGR, FKBP1A, FLNA, FLT1, FMO2, FOXB1, FOXD1, FOXL2, FOXP1, FRRS1L, FRZB, FUT2, FXR2, FXYD5, FXYD6, FYN, FZD4, G6PD, GAB1, GABRA2, GABRA5, GABRB1, GART, GATA6, GATM, GDI1, GGN, GHITM, GHR, GIGYF2, GLI3, GNA12, GNAI2, GNAT2, GNB1, GNB3, GNG11, GNG3, GNG5, GNG8, GP1BB, GPAA1, GPIHBP1, GPR27, GPR37, GPR88, GPX1, GPX5, GREM2, GRHL3, GRIA1, GRIK5, GRIN3B, GRIPAP1, GRK5, GRM5, GRN, GSC, GSK3A, GSK3B, GSN, GSPT2, GZMB, H2AC8, H2BC12L, H2BC4, H3C10, H3C4, H4C11, H4C4, HACD4, HAND2, HAUS7, HCFC1, HCN3, HDAC1, HERC3, HGSNAT, HIC1, HIF1A, HINFP, HIP1R, HIPK1, HLA-C, HLA-DOA, HLA-DQB2, HLA-E, HMGA2, HMGB3, HMGN1, HNRNPA2B1, HOXA13, HOXB3, HOXD10, HOXD12, HPD, HSPA1B, HSPB7, HSPB8, HSPBP1, HTR2B, HTR2C, HTR4, HTT, HUS1, HYDIN, IAPP, ID1, ID3, IDH2, IFI27, IFIH1, IFNE, IFT43, IFT57, IGF1, IGSF3, IKBKE, IL10, IL12B, IL17B, IL17RA, IL1A, IL1B, IL27RA, IL4, IL4R, IL6, INHBA, INO80, INO80C, IPO5, IQGAP3, IRS2, ITCH, ITGB3, ITGB6, ITIH1, ITPK1, JPH4, JUN, JUP, KAZN, KCNA10, KCNJ13, KCNJ8, KCNK16, KCNK5, KCNMB4, KCNQ3, KDM1A, KDR, KIF13B, KIF14, KIF21A, KIF26B, KIT, KLB, KLC1, KLF4, KLHL21, KLHL40, KRT27, KRT76, KRTAP4-6, KRTAP6-3, KSR1, LAMA5, LAMC3, LATS1, LCP2, LDB1, LDHC, LDLR, LEP, LETM1, LFNG, LGALS3, LGALS4, LGALS9, LGMN, LGR6, LHFPL4, LHX3, LILRA3, LMNB1, LMO7, LOXL3, LPL, LRFN4, LRP1, LRP10, LRRC55, LRRK1, LRRK2, LY96, LYN, LYSMD2, MAB21L1, MAD2L1, MAN2A2, MAP1S, MAP4K4, MAPK14, MAPK15, MAPK3, MAPRE1, MAPT, MBOAT7, MCIDAS, MDK, MDN1, MEAF6, MEAK7, MEF2C, MEIOC, MESP1, MEX3D, MGA, MGAT2, MICU2, MISP, MKS1, MLLT3, MLST8, MME, MMP12, MOB3B, MORC2, MRGBP, MRPL17, MRPL3, MRPS9, MSRB2, MST1R, MT-CO1, MTMR8, MTOR, MTX1, MXRA8, MYO19, MYO1H, MYO9B, NAF1, NBL1, NCAPH, NCBP2, NCOR1, NCR3, NDEL1, NDUFB3, NDUFS2, NECAB2, NEDD4, NEK2, NETO1, NEU1, NF1, NF2, NFAM1, NFATC4, NFKB1, NFKBIZ, NHERF1, NKD1, NKX1-1, NKX2-2, NKX2-5, NKX3-1, NLGN2, NLRP7, NME1, NOD2, NOS1AP, NOTCH3, NOTO, NOX1, NOX5, NPY5R, NR0B2, NR1D1, NR1D2, NR1H4, NR2F6, NSMCE2, NTRK1, NUDT6, NUF2, NUP205, NUP54, NUPR1, NUSAP1, ODAD4, OGFOD1, OPA1, OPHN1, OPN4, OR10A5, OR10H1, OR1J2, OR1N1, OR4E1, OR4K14, OR4K3, OR5B17, OR5T2, OR8U1, OR9A4, ORM2, OSR1, OTP, OTUD7A, P2RY4, PA2G4, PABIR2, PACRG, PAFAH1B2, PAK6, PALM, PAM, PARP1, PARVA, PCDH8, PCDHA5, PCMT1, PDCD5, PDCL3, PDE11A, PDE12, PDE4D, PDGFB, PDGFD, PDIA3, PDLIM3, PDX1, PDZD11, PECAM1, PEPD, PER1, PEX5, PFKFB2, PGM2, PGR, PHACTR1, PHACTR4, PHC2, PHIP, PHPT1, PIERCE1, PIK3R2, PINK1, PIP4K2C, PIP5K1A, PIP5K1C, PIP5KL1, PITPNB, PKD2, PKIA, PKLR, PKN2, PKP4, PLA2G2D, PLA2G3, PLAT, PLCB1, PLCG1, PLCG2, PLEKHA7, PLIN5, PLK3, PLS1, PLSCR1, PLXNA3, PLXNB2, PML, PODXL, PPARA, PPARD, PPARG, PPARGC1B, PPIAL4F, PPIL3, PPP1CA, PPP1CB, PPP1R12B, PPP1R2, PPP1R35, PPP2R1A, PPP2R3C, PPP2R5E, PPP3CA, PRDM14, PRDM2, PREX1, PRKAA1, PRKAG2, PRKCE, PRKN, PRPF4, PSD2, PSG9, PSMA5, PSMB3, PSMD12, PSMD2, PSMD4, PSMD6, PSMD9, PSMG2, PSTK, PTCH1, PTEN, PTGES2, PTGS2, PTH, PTK2B, PTPN11, PTPN14, PTPRG, PTPRN, PYCARD, PYGO2, PYHIN1, PZP, QARS1, RAB11FIP3, RAB17, RAB21, RAB34, RAB8A, RABGGTB, RAC1, RAD21, RAD51, RAD9B, RANBP10, RARA, RASL10B, RB1, RBBP7, RBMXL2, RDX, RELA, RELN, RETN, REXO2, RFPL4A, RGN, RGS12, RGS4, RHBDF1, RHOF, RHOH, RHPN2, RIBC2, RIPK2, RNASE6, RNF125, RNF13, RNF19B, RNH1, ROCK2, RORA, RPE, RPH3A, RPL10A, RPL10L, RPL23, RPL34, RPL35, RPL35A, RPS23, RPS6KB1, RRP1B, RSPO3, RUFY3, RUNX2, RYK, S100A8, S100Z, S1PR3, SAP130, SCN1B, SCN5A, SCNN1B, SCOC, SCX, SDHA, SDHC, SDK1, SEH1L, SEL1L, SELENOS, SEMA3E, SEMA5A, SENP8, SEPHS2, SEPTIN14, SERP1, SERPINB11, SERPINF1, SESN2, SESN3, SETD2, SETD7, SF3B5, SFXN1, SGPP2, SH2D1A, SH3PXD2A, SH3RF1, SH3RF2, SH3RF3, SHANK3, SHC1, SHC2, SHH, SHISA5, SHISA8, SIPA1L1, SIRT1, SIRT6, SKI, SLBP, SLC12A6, SLC16A1, SLC1A1, SLC1A5, SLC23A1, SLC25A42, SLC2A10, SLC30A5, SLC31A2, SLC35B2, SLC36A2, SLC39A2, SLC44A3, SLC4A3, SLC5A1, SLC5A3, SLC7A1, SLIT2, SLITRK2, SMAD1, SMAD6, SMARCA1, SMARCA2, SMARCA4, SMC1A, SMC3, SMCHD1, SMIM22, SMOC2, SNAI2, SNAI3, SNAP25, SNRNP70, SNRPG, SNW1, SNX31, SOAT2, SOCS5, SORBS2, SOX10, SOX14, SOX4, SPAAR, SPAG17, SPARC, SPAST, SPDYE6, SPEF1, SPG11, SPI1, SPINK1, SPIRE1, SPPL3, SPRED1, SPRR2E, SPTAN1, SQOR, SRGAP2, SRI, ST14, ST8SIA2, STK11, STK24, STMN3, STOM, STOML2, STRC, STXBP1, SUCLA2, SUMO4, SUV39H1, SYN3, SYNE2, SYT11, SYT2, SYT4, SYT5, TACR1, TAF6, TAS2R46, TBL1XR1, TBX19, TCEA1, TCF15, TEFM, TELO2, TENM2, TERB1, TEX15, TFPT, TGFB1, TGFB2, TGFBR1, TGM2, TH, THAP1, THAP5, THBD, THBS1, THEM4, TICAM2, TIFA, TIFAB, TKFC, TMCC1, TMEM120B, TMEM163, TMEM230, TMEM240, TMEM97, TMF1, TMOD2, TMPRSS13, TNFRSF18, TNFSF10, TNFSF4, TNKS, TNS4, TNXB, TOGARAM1, TOMM7, TOP2A, TOR1A, TP73, TPM2, TRA2B, TRAF1, TRAPPC9, TRIM32, TRIML2, TRIP4, TRNT1, TRPM2, TRPM4, TRPM5, TSC1, TSPYL1, TSSK4, TTC21A, TTK, TTLL1, TTYH2, TUBA1A, TUBA3C, TUBB2B, TUBB8, TYMS, TYROBP, UBA52, UBE2D1, UBE2G1, UBQLN1, UBR3, UBXN1, UCN, UCP1, ULK4, UNC13D, UNC5D, USP17L2, USP17L25, USP22, USP33, USP34, USP7, USP9X, UTP14A, UTP18, VCL, VEGFB, VILL, VPS13A, VPS33B, VWA2, VWA7, WDFY3, WDTC1, WFDC12, WIF1, WNK1, WNT5A, XCL1, XCL2, XRCC6, YARS1, YBX3, YTHDF1, ZFAND1, ZFPM1, ZFYVE28, ZNF48, ZNF558, ZNF564, ZNF583, ZNF655, ZNF816
